Paper: PMC13808865
Gene lists read by software from the paper's tables and supplementary files (Rummagene). Names were converted to human gene symbols, whatever the organism studied; row order is not kept.

Column: jmb-36-e2610001-supple.pdf-1-Gene_symbol
Genes (7): CXCL8, GAPDH, IL1B, NFKB1, TJP1, TJP2, TNF
